Paper: PMC4855252
Source: Rummagene, which extracts columns of genes from supplementary tables. Genes are given as human symbols even where the study used another organism, and not in the table's order.

Column: bcj201614x4.docx-0-Source_Protein
Caption: Click here for additional data file
Genes (34): BFAR, CDCA8, COG1, CREB3, DAP3, DOLK, DYRK4, EIF2B2, FNDC3B, HSH2D, IRF9, KMT5A, LAP3, LRRC47, MED27, MOGS, MRPL55, MRPS12, NAE1, NDUFAF4, NOC2L, NPC1, NSD2, NUDT14, NUP42, PPP2R3C, RAD1, SERPINH1, SLC1A5, SLX1A, SNX14, TXNDC11, UBL7, ZBTB21
